Paper: PMC11365929
Gene lists read by software from the paper's tables and supplementary files (Rummagene). Names were converted to human gene symbols, whatever the organism studied; row order is not kept.

Column: 41467_2024_52055_MOESM4_ESM.csv--hgnc_symbol
Genes (13): SYK ERBB2 CSF1R MKNK1 BTK MERTK JAK2 IRAK4 PIK3CA FLT3 IRAK1 EGFR ACVR1
